Gene lists read by software from the paper's tables and supplementary files (Rummagene). Names were converted to human gene symbols, whatever the organism studied; row order is not kept.

Genes (9): MDFIC, MGAT5B, MIER1, PLEKHA5, SRPK1, THAP5, TLK2, WNT2, YEATS2
Column: CAM4-12-14015.pdf-3-LRIG3MAGI2

Genes (21): AASS, ADAP1, ARL1, ASXL1, BBX, CADPS2, CAPZA2, CAV1, CCDC178, CD47, CDR2, CFTR, CHL1, COG5, FOXP2, GTF2IRD1, KCND2, KIF5B, PRKAR1A, ST7, TFEC
Column: CAM4-12-14015.pdf-4-Unnamed_4

Paper: PMC10358190
